Paper: PMC8587509
Gene lists read by software from the paper's tables and supplementary files (Rummagene). Names were converted to human gene symbols, whatever the organism studied; row order is not kept.

Column: main.nxml--Name; main.nxml--Receptor
Caption: the LPA6 receptor subtype was significantly decreased by 8-fold in the brain (Fig. 2A; **Table 2**)  Expression Values of LPARs After Gintonin AdministrationBrainMean ± SEMLPA1GTLPA2LPA3LPA4LPA5LPA6
Genes (5): LPAR1, LPAR2, LPAR3, LPAR4, LPAR5
